Gene lists read by software from the paper's tables and supplementary files (Rummagene). Names were converted to human gene symbols, whatever the organism studied; row order is not kept.

Genes (169): ALMS1 SLC24A1 RAX2 AIPL1 CEP41 INVS USH2A BBS10 TRPM1 NPHP1 PITPNM3 IFT140 KIF7 TOPORS ABCB6 CIB2 PRPF31 VCAN JAG1 BBS1 BBS4 ABHD12 IQCB1 KCNV2 EYS SAG PRPF6 SPATA7 MAK MKS1 CNGB3 C19orf12 ADGRV1 PCDH15 SLC45A2 NPHP4 JAM3 RGR PHYH FTL CNGB1 GRM6 ROM1 TPP1 VSX2 KLHL7 NR2E3 IDH3B ABCA4 RDH12 CRYBA1 MYO7A TDRD7 PDE6G CC2D2A PDE6B BBS12 KRT12 PRDM5 RPGRIP1 COL9A1 SLC4A11 AHI1 PDE6C CDH3 CRYAA HARS1 CRYBB3 CERKL PAX2 CDH23 LAMA1 GPR179 BMP4 SNRNP200 CRYBA4 LRP5 PDZD7 CACNA1F PRPH2 PROM1 TYR CRYBB2 KRT3 FLVCR1 CLN5 SDCCAG8 COL9A2 PRSS56 HMX1 CNGA1 GJA3 SMOC1 CTDP1 MVK BBS9 GRK1 PITX3 TTC21B TMEM67 OAT PANK2 ACBD5 COL11A1 PIKFYVE RGS9BP IMPG2 OTX2 WDR19 BCOR EPHA2 TULP1 RPGR FYCO1 WFS1 LCA5 FREM1 ADAMTS18 FAM161A CEP290 CACNA2D4 WHRN PLA2G5 GFER ADAM9 GNAT2 CYP4V2 OPA3 TEAD1 CLRN1 GUCY2D CABP4 COL11A2 B3GLCT BFSP2 COL4A1 SEMA4A BEST1 TMEM216 ZNF469 CFH BBS2 TSPAN12 COL2A1 RP1 PCARE ABCC6 MERTK VPS13B RP9 GUCA1B PCK2 RIMS1 USH1C CHM OPA1 VSX1 GDF3 ELOVL4 FRAS1 SIX6 CRB1 CYP1B1 MFRP GRIP1 CRYGD FREM2 ITGA4 CRYGB
Column: 12881_2020_1110_MOESM2_ESM.xls-NGS277_S29011_Complete-Gene; 12881_2020_1110_MOESM2_ESM.xls-NGS277_S29011_Complete-Gene_1
Caption: the ALMS1 gene in trans conformation: i a paternally inherited deletion in exon 5 c.1196_1**2**  Additional file 2

Genes (12): TPP1 ADGRV1 GRM6 B3GLCT ALMS1 LRP5 PCDH15 ABCA4 MYO7A PIKFYVE BBS10 SIX6
Column: 12881_2020_1110_MOESM2_ESM.xls-Rare_Pathogenic-Variations_that_have_a_no_higher_than_1_fequency_across_databases_and_or_are_marked_as_Pathogenic_in_the_Clinvar_database; 12881_2020_1110_MOESM2_ESM.xls-Rare_Pathogenic-Unnamed_13
Caption: the ALMS1 gene in trans conformation: i a paternally inherited deletion in exon 5 c.1196_1**2**  Additional file 2

Genes (40): ABHD12 COL9A2 ITM2B SEMA4A GPR179 NRL GRK1 FAM161A RPGR PDZD7 COL11A1 COL8A2 ABCC6 RGS9BP LRP5 OPN1MW TULP1 FLVCR1 LAMA1 ADAMTS18 ZNF469 VSX1 GFER WHRN EYS PITPNM3 USH1C KIF7 HMX1 PDE6B CDHR1 SOX2 SLC24A1 TMEM237 KRT3 UNC119 ACBD5 CHST6 ALMS1 VAX1
Column: 12881_2020_1110_MOESM2_ESM.xls-Discarded_Variants-Unnamed_11
Caption: the ALMS1 gene in trans conformation: i a paternally inherited deletion in exon 5 c.1196_1**2**  Additional file 2

Genes (277): PCARE PHYH FTL CHMP4B WDR19 PRPH2 SLC45A2 KIF11 TYRP1 SEMA4A ADAM9 MFRP TREX1 CABP4 PLA2G5 MKKS OFD1 OPN1MW CRYBB1 MVK PPT1 PRCD CHM PCDH15 RP2 COL11A1 WDPCP GDF6 DHDDS KIF7 ABCA4 CRB1 PEX7 VSX2 C1QTNF5 CLN8 ACBD5 CYP1B1 COL2A1 ARL13B BBS1 USH1G LRAT COL4A1 GIPC3 CNGB3 BBS4 HARS1 NRL HSF4 OTX2 ZNF513 PITX2 C19orf12 PAX2 AGK RPE65 BCOR IMPG2 SMOC1 CTDP1 CRYGS RAB28 GNAT1 TSPAN12 RP9 TPP1 VCAN JAG1 TIMM8A MYO7A ABHD12 ZEB1 RHO VPS13B CRYAA PAX6 BBS2 IMPDH1 RBP3 CC2D2A RGS9BP CRYBB3 PDE6A MERTK GALK1 FREM2 AHI1 VSX1 USH2A TMEM126A RDH5 CEP290 ROM1 TULP1 TTC8 TMEM67 B3GLCT AIPL1 SDCCAG8 NMNAT1 RP1 TOPORS VAX1 LAMA1 CNGB1 TEAD1 CHST6 ITM2B PDE6G CDH3 MTTP RAX2 CFH MFN2 GRIP1 BBS7 CNGA1 TTC21B TACSTD2 ALMS1 TMEM138 KCNV2 PRPF8 NAA10 MAK EPHA2 LCA5 PRSS56 OPA1 STRA6 GALT NPHP1 GRK1 RPGR TRPM1 TCTN1 NYX RPGRIP1 GNAT2 GUCY2D PANK2 DCN EFEMP1 RGS9 NHS VIM CRYBA4 RP1L1 CRYGD PIKFYVE SLC4A11 KLHL7 TRIM32 CRYAB LZTFL1 ELOVL4 BBS9 CRYGC LIM2 OAT RGR EYS ABCC6 RIMS1 FYCO1 CDHR1 CACNA2D4 ABCB6 PITPNM3 PITX3 GPR179 CLN3 YAP1 RBP4 CNNM4 KRT3 COL8A2 TMEM216 TIMP3 CYP4V2 CLRN1 TDRD7 CLN5 KCNJ13 KRT12 GPR143 IQCB1 ADAMTS18 FLVCR1 CDH23 PRPF3 BMP4 USH1C BBS10 TYR RLBP1 RD3 BEST1 MKS1 HCCS SAG NR2E3 IFT140 CA4 NPHP4 JAM3 FAM161A CFAP418 CLN6 LRP5 HMX1 UNC119 CRYGB CERKL BBS5 ZNF644 GNPTG UBIAD1 GRM6 RS1 OPA3 SPATA7 GJA3 SLC24A1 INVS ADGRV1 CRYBA1 GDF3 NDP NPHP3 CEP41 RPGRIP1L GUCA1B FREM1 PDZD7 COL9A2 WFS1 SIX6 CRYBB2 MFSD8 PDE6B CNGA3 PDE6H MIP SNRNP200 MYOC TMEM237 BFSP2 FRAS1 GJA1 GSN IDH3B CRX SOX2 PRPF6 TGFBI BBS12 CACNA1F CTSD RDH12 FSCN2 FZD4 WHRN PROM1 PDE6C GFER PRDM5 GUCA1A GRN TCTN2 COL11A2 ARL6 COL9A1 ZNF469 PRPF31 CIB2
Column: 12881_2020_1110_MOESM2_ESM.xls-Coverage-Gene
Caption: the ALMS1 gene in trans conformation: i a paternally inherited deletion in exon 5 c.1196_1**2**  Additional file 2

Paper: PMC7460749
